Paper: PMC7983522
Source: Rummagene, which extracts columns of genes from supplementary tables. Genes are given as human symbols even where the study used another organism, and not in the table's order.

Column: supplementary_table_2.xlsx-Sheet1-gene_id
Caption: Supplementary Table 2
Genes (1846): ARHGAP23 RIF1 NHLH1 KCNIP2 FGF7 SMURF2 IDH2 CFH GBP1 GKAP1 MEGF11 APOL3 HSPH1 NPIPA9 ADAM17 RARG CSPG5 LRRC69 ZNF589 FAM13C SLIT2 H2AC25 HMGA1 ZNF843 MMP3 BMPR1B CSGALNACT1 PRRG4 GNG11 PPT2 FGF11 LBH RO60 GRB10 TSPAN4 ARMCX3 PTPRB TPM3 ALDH3B2 HLA-F CERKL LPA HEXD SCD BAG2 SLC22A4 KCNE1 PFKFB1 RNF145 PRAM1 CD52 FBXO39 GLB1 SLFN12 BPNT1 DNMBP TUBA4A LTB4R2 SPATS2 RGS2 OLFML2B NDST2 AKR1B1 ETV1 MICA CITED4 SSX2IP SYTL3 GAS7 IGF2BP3 HAAO GALNT10 ARFGEF3 HPCAL1 SLC6A9 EVA1A VAV2 PNCK SH2D3C OXTR ITGBL1 SEC24D P2RY11 FGF2 PRSS23 ACOT2 ALKBH8 ASAH2B TES ZNF385D GLI2 PLAAT4 SLC4A7 CXCL11 ARHGAP30 ISY1-RAB43 SLC18B1 MCTP2 PGCKA1 CUZD1 PABIR3 MYH7B CD163L1 PSME2 SDF2L1 VCAN LPCAT1 ADH4 C3AR1 PRDM15 NCEH1 NUCB2 KIF1A GYG2 CCNL2 PCNX2 SGCD SEPTIN1 LEP MEX3B FBP1 BRCA2 LAMP2 LYPD6 C6orf58 ACP3 MCOLN3 NOMO1 NDRG3 WASHC4 GALNT12 CD44 ABCC3 FLNC ETS1 ANO4 GPR146 STX1A PLXNA4 RANBP3L MRC2 MESP1 AMIGO3 CD38 SELENOF SH3TC2 MECR ST3GAL5 CHN1 STRA6 CCL2 EMILIN2 ATP1B1 OGDHL H2AC11 POPDC2 THSD1 PRELP NANOS1 PTPRQ PLIN4 WNT16 PIGW SP100 PLEKHF1 ELF4 RNF24 DDA1 DTX4 CXCL16 GRHL1 C2 TUBB3 GPR87 PTPRJ LMOD1 DEF6 ITGA4 GATA2 SACS CEMIP2 ETNK1 ZNF707 HOMER1 GALNT6 DCAF7 PON2 PPM1K MED12L DGKH SIRPA PRKCH FBLN1 PROCR IL21R DNAJC12 FNDC10 MMP14 ZNF814 ARHGEF12 BOD1L1 PGM1 INSYN2B BST2 PTGFR NTNG1 OMG ITIH5 ARL5B ULBP2 SLC12A8 IGF2BP1 PKD2 H3C15 RGS7BP SGK1 GDF15 TFPI2 SYBU HCAR1 SERPINE2 IRF8 PTPRR SEZ6L2 NEK10 CHEK2 EVI2A SRGAP1 EML6 MAN1C1 MYH11 VMP1 RNPEPL1 SRSF10 PLEKHG6 NATD1 UBQLNL TRIM22 TF DRC2 CHI3L1 PHACTR1 PNRC2 ZNF804A DMRTA1 BTBD6 RAB26 XPNPEP2 IGF1R STAT2 PRXL2A OAS3 MDM2 INPP5J DNAJC10 UBA7 IPMK DMKN ST8SIA5 GFPT2 PLIN5 CD82 HSPBAP1 MOGAT1 ABCG2 MOSMO LAPTM4B SLCO2B1 MAPK14 NEFL KIAA1755 CAPN15 PAX8 HDGFL3 EHBP1 JAM3 CXCR4 H3C10 NOL3 ZDBF2 SCN7A FCN2 POU2F1 GPATCH11 TXNDC16 SLC5A3 MTARC2 ACVRL1 ENDOD1 PANX2 EGLN3 ZC3HAV1 ZNF664 STAT1 SAXO2 HERC3 EVC2 ITGB8 TBC1D2 SLC2A3 REV3L LXN S100A3 CTSA DZIP1 FABP5 CHST15 PATL2 H4C8 FAM219B UCHL1 C2orf92 ZNF420 PLIN3 CEP41 GPR37 UNC93B1 TNFRSF10B SAMHD1 HPGD ADAM10 NFKBIZ HLA-B ANPEP SORBS2 PDGFA C7orf25 PTPRN2 PRKCZ GPC3 CTSO ISG15 ELF1 FBXO30 CYP3A5 BDNF PTPRE SLC25A23 CAV3 SLC12A3 DNAI3 ESM1 CPNE7 EXTL2 MBOAT2 ALDOC MOCOS ATP1A1 SSC5D POGLUT2 RNMT TLE4 SLC13A4 RIMKLA FANCE ARAP3 LEMD2 PRG4 PRR16 NMNAT2 TLR2 MARCHF2 GOLM1 NMNAT3 BTN3A2 PDIA3 SPHK1 TEAD3 PELO A2M CDH12 LGALS12 CXCL10 SLCO3A1 NMUR1 CALR LOXL4 FUT4 SNX2 SGIP1 KLF7 TEX10 MYO1E RSPH4A HEPACAM FXYD1 NAA15 MSANTD3 DMTN KLB RILP DDR1 CEBPA BAZ1A H2BC12 ZNF121 THRSP JUNB CRABP2 CCDC122 KRT16 CCNK PTCHD4 WNK4 DOCK6 CEBPD TRAM2 TSPAN5 IFITM3 GRIP2 SYT1 LTBP2 CFAP74 DIO2 NTNG2 FAM229A HYI PAPPA2 SH3RF3 LRRC32 LPAR1 C14orf132 MAOB ETV5 ZDHHC21 PLS3 APOL1 TTC39B ABRACL PLXNC1 CYP21A2 EPG5 FAM47E ZBTB33 TRIM32 HMGA2 SEC14L2 SLC38A1 TRPC6 IGLON5 PDE1B LTBP1 APCDD1L SDC4 LAMC2 NCAM2 RRAS2 PDGFRA LRRIQ3 WWC3 FOXN4 LRG1 AGAP9 CDKN2C PTCH2 AXL TNFAIP3 FAM111A LAMP3 TUBB2A ZNF711 NNAT LINS1 HS3ST3B1 PDE4DIP FBXO27 ACAN SRGN KREMEN1 C1RL LHCGR CA9 CXCL12 ZNF136 TMEM120A H3C14 MDP1 MEX3A NRK ZNFX1 SLC16A11 PNPT1 KCNC4 DCN KCNAB2 TAP2 TIMP1 KLHDC7B TRIM59 DLG3 SHFL ITM2B GPR179 MFHAS1 GPRASP2 CEP162 ACOT4 FHIP2A DNHD1 SLC22A3 LHX4 NUDCD1 TNFAIP6 UNC5B RAMAC DEPP1 CTSS CEACAM19 ICAM1 BLTP3B DOCK4 HBEGF CLEC2B MX1 ARHGEF19 XBP1 FGF13 RNF144B RPLP0 SMPD3 AFP ACVR1 ACLY PARP15 POGLUT1 SLCO4A1 GRIN2D MVP LIMA1 RCAN1 DAW1 TGIF1 PIERCE2 MFSD2A TTYH1 PARP14 SP140L ITGB5 CDC50A LGALS9 P2RX4 OSBPL10 LEPROTL1 DTX1 IL11RA SAA1 SIPA1L2 ATP6AP2 LYST CHRD SOX9 MMP8 ZNF227 CCND1 FAM47E-STBD1 ITPRIPL1 PLK3 HELB CEMIP SH2D3A BRI3BP SULF2 RASD1 LAMP1 WDFY2 USP18 BOK PDE4C HSBP1 PLK2 SLAIN1 MT3 MMP28 TXNRD1 ACAP1 KRT79 TREH EREG S100B CENPO ADIRF IFIH1 ECHDC1 NOL4L GPT CRTAC1 SLC37A1 FAP PTPRN ABHD14A-ACY1 PDGFRB PRNP MAP2 ZNF529 CCDC116 CIAO2A DGAT2 FABP7 ADAMTS7 P3H4 PLEKHG5 GNPTAB DGKG SNX24 ADRA2C IKBKE PGM3 TGFBR2 ULBP1 UQCC3 CA3 SYNM SH2B3 GLUL PBX2 TKTL1 LRP8 MEIOC ICAM3 SLC38A2 ALDH5A1 IER5 PCBD1 ABI3BP HYCC2 FRAS1 PLGLB1 TRPC1 TMEM169 FCHO2 DHX58 MCFD2 PNMA2 SLC9B2 SINHCAF GALNT7 NOTO SPRED3 HTATIP2 EFNB2 PLEKHA7 SLC35F2 DCBLD1 ZBTB41 PKP2 RRAD YJEFN3 NEDD4L NTRK3 PAPPA DUSP18 VKORC1L1 KCTD2 BLZF1 SLC35C1 FGF14 EDA2R NAPRT DCLK1 APBB1IP FPR3 MRAS ITPR3 KLKB1 CRACR2A DIAPH1 SIGLEC15 WDR44 PSMB9 NCR3LG1 HS3ST3A1 TMEM236 CDC6 CA11 SERTAD1 BCL10 NKTR NWD2 DPYSL3 TNFRSF1B ALDH1L2 SERPINA3 TBC1D3E SLC24A2 BCL3 EME2 CAV2 ZNF831 LY6E KMT2A PLXDC2 DNAH10 SIPA1 SQSTM1 ACTA2 ARHGAP24 FAXDC2 GXYLT2 SLC4A3 HGF ETV7 ELOVL2 DARS2 TREX2 TSSC4 PLCB4 IQSEC3 ARLN NABP1 STEAP4 PNPLA2 ZNF567 CLSTN1 FBXO2 KIAA0930 TNFSF10 LAP3 LNX1 TRIM5 DRAM1 ABCC2 SCN1B ST18 FOXL2NB COL5A3 MFSD8 MDK MOSPD1 PCSK9 TNFRSF14 APP CLINT1 SEPTIN11 ZNF146 ERP44 PLBD2 RNF152 SORBS1 FUT8 KLRC1 MAPK13 BNIP3 GPRC5A SMCHD1 ANXA10 LDHD RAB35 CTHRC1 MYMX ADGRL2 CHIC2 CDH22 LRIG1 OGFRL1 EPHA2 NCOA7 FOXO3 NPAS4 NPDC1 ANGPTL1 PIP5K1B MAFB DDOST CCL20 RIMS4 IFNE MUC20 GREM1 TMEM256 MMP2 AREG STYK1 MC5R NAV3 TENT5A TRIM14 CXCL6 PTN GTF3A GPR160 HSP90B1 GRAP PRDX1 LIMK1 CAT SLC29A1 IFIT5 NEFM VPS37D ELP2 BTAF1 ARHGAP18 CSNK1G1 IGFBP6 DPYS CCDC154 SREK1 FOSL1 EYS MX2 PC CORIN GNPDA1 HACD3 PARP10 CACHD1 RET STUM SBSN ITPRIP ID4 PRKG1 FCN1 CD59 MOXD1 MEDAG PDK1 CACNA1C SELENOI IDUA HYOU1 IL1RAP FXYD5 AMACR XAF1 HTRA3 DGAT1 FNIP1 GREB1 ALDH1L1 SV2A PPAN FUCA2 DAPK1 STING1 TECR HERC5 SLC15A3 GOLT1B SLC12A7 LRRN2 ATP11A MFGE8 VWCE LURAP1L RERGL GPD1 KRT77 ZNF26 PLAC8L1 IFI27L2 TM4SF19 AIM2 TRIM2 PRDM1 CCL26 LDLR TP53I11 TRIM21 HLA-E EMILIN1 SAMD11 NF1 LUM STAR GPLD1 RPN1 SCLT1 EIF5A2 UBE2L6 AGRN ORMDL3 SLC6A15 GEM HKDC1 RNF208 FAM193B PDGFRL SLC35E4 FGL1 PITPNM2 EVPLL MRPL53 CLIC2 ADSS1 LIF IFIT2 TRIM47 TET3 ITGA10 PARM1 POLR1F SLC44A1 KCNJ15 DTX3L LRCH2 IL33 KLF15 TMEM255B TXNIP MLKL MYDGF PATL1 ALCAM ERFE RAI2 KCNQ3 SNAPC1 PHKA2 FOSL2 ABCA6 SLC13A3 SAMD9 HDAC7 TBC1D3D SHMT1 ZNF273 ELK4 PCDHB5 TMEM59L LYSMD2 SP110 TRABD2B P4HA2 HROB ADAM28 TTBK2 ZNF778 CLSTN3 SLC39A14 PLAT SLC38A7 BCOR CAMK2N2 BRI3 COTL1 ABCB9 HSPA5 PDE3B ACOT1 C1GALT1C1 MYH15 CYP4F22 SLC7A11 SELP ACTR3B LRP4 FAM167A TM4SF1 CCDC85A RCN3 FKBP11 ABCC5 STK39 ZFTA ATP23 KCNG1 TMOD2 PCSK6 ARRDC4 HSD17B8 SPATA45 IL18R1 RCN1 CCDC3 HEY1 PNO1 KSR1 HEMK1 KDM3A TLR3 CYP1A1 TASOR2 LUC7L2 BRIP1 DENND2A MCCC1 TMOD3 PXN CXCL2 NOMO3 DKK3 CD80 NPY5R HYDIN CLCF1 IFIT3 GPX4 EIF2AK2 TSHR MYOF MR1 PPP1R14A LRRC4 PHEX GRK5 LPAR2 TAPBPL KIDINS220 EIF4E3 TXNDC5 SHROOM4 ADRA2B TDRD6 PPFIBP1 CTTNBP2NL ADORA1 ATF3 GMPR BTN2A1 FAIM2 GPR68 CCL5 HSPB7 DUSP2 IER3 ADRA1A UPP1 ARAP2 ACVR1C ID2 TMEM154 LRRC31 ALOX15B HAS3 AVPR1A CKMT1A TNFSF14 KCTD20 ANOS1 OASL DHFR2 PMP22 ISYNA1 REC8 ADHFE1 C1orf115 REEP6 ITGA5 CDC7 FIBCD1 ACSL1 F2RL1 SYNE1 DNAJC2 SPTLC2 IL33R TIAM1 SLFN12L ATAD3B GGT5 ATP8B4 THEM6 SLC43A3 KIAA0040 ALDH1A3 ADGRG6 C11orf96 PYGL SMTNL1 P2RX5 ZNF627 LPCAT2 FLVCR1 MASTL AK5 C3orf52 PALS1 PCSK4 CDH4 RAB40C SYT17 PPL PDZD4 KCNAB1 MARCHF7 INHBB SHC1 FGD3 PPDPF SLC29A4 TM7SF2 SPATA18 DNAJC6 C4B GPX3 MAP4K1 LETM1 P2RY12 NIBAN3 TUFT1 ATP13A3 GCHFR IL4I1 QPCT CMTM6 TNFSF15 PODN CTSB ZDHHC14 GLG1 TMEM217 HSD11B1 IL13RA2 DDTL LAYN RARRES1 CH25H ARID4B SEMA3A HERC6 AKR1B10 MTTP TACC1 KCND2 EFS ATP6V1B2 ABCC1 MANF PTPRH KLHDC7A LIMS2 CORO7-PAM16 MICB DDX60L MRGPRF NEDD4 CMC4 SSH2 QRICH2 CADPS2 EPB41L4B H4C9 TMEM35B TMEM132C TMEM41B IRF7 FIBIN TRIM38 DHTKD1 SRPX HSD17B11 MTSS1 PCGF5 IFIT1 GGT1 MTURN ITPRIPL2 IFI44L TIGAR ADAR JMJD1C SLC35A3 ELK3 PLPP2 CDC40 KIAA0319 ZNF736 LPL USP51 RPS10-NUDT3 FAM20A SGMS1 CLDN11 CLMN SLC45A3 PPAN-P2RY11 PRR15 EGF ATP10D IFI16 TNRC18 PECR IL6 GOLIM4 ACACB SRPX2 RELT IL15RA IL3RA FAM167B NXPE3 ABHD12B TBX6 CCDC194 GDPD3 GDNF PLA1A OPRK1 CCDC69 SLC4A4 COXFA4L2 EYA3 SPRED1 GBP3 ZNF415 ZNF593OS ABCC9 PEG10 BACE2 PLEKHB2 KCNMA1 LY75 IKBIP DPP4 PTX3 FAM43B SPP1 ZNF107 ZNF347 SMOX CENPI SEL1L2 LARGE1 GPNMB CANT1 TM4SF18 CARD14 CDK17 TXLNB FBXL19 YBX2 RHOQ GPRIN1 TPBG SNAP25 TIMP3 PPM1D TRPV1 PLPPR1 ITGA3 PEX11G APBA1 FAM180A NCALD ADCY5 DUSP5 LOC124904411 HEXB AMY2B AMH BAX ABCD2 RAMP2 CTSL TUSC3 MOV10L1 OSMR WASHC2A HSPA13 THBS1 NKX3-1 XIAP NMI MAP3K8 DDX60 ZNF432 TSTD1 STK17A CLIC6 TWIST1 EIF1B PROC SAMD9L CLIP2 TSPAN32 TNFSF13B UTP18 ARMCX2 NFAT5 HRH1 ZEB1 NAV2 SEPTIN5 HADH ADGRG4 TRPM3 DNAJC22 GLIPR1 GFAP TNFRSF10A OAS2 IFI35 E2F7 DCBLD2 SLC31A2 NRP1 EPHA4 RGS9BP ZNF106 TIMP4 OSBPL3 RIT1 DAB2 ADAMTSL1 ACY1 VEGFC ARHGAP26 BMP2K CD109 NPIPA1 MTUS1 ABCA9 NAPB ADISSP TRNP1 ZNF267 PLAU TMEM51 STX3 CALHM5 PRICKLE1 PARP12 IL7R H2BC18 TAP1 ARHGAP27 TMEM171 SOD3 ADCY1 QSOX2 MYCBP TRIM62 H3C4 CNFN CLDN15 RAB27B EFEMP1 SALL1 CDH24 DNAJB11 SULF1 ZSWIM4 ESRP2 PNP HPN FGFR2 CNOT10 PAMR1 NFATC1 FASN ADGRL4 PYGM JAK3 SULT1C2 PCYT2 RERG BPHL KLHL4 TMEM87B ST6GALNAC4 CARD6 TRAM1 CCDC190 ERAP2 C1S ZFC3H1 PIK3R1 PLSCR1 CTSK COL7A1 MT2A LBP DPY19L1 DISC1 AGPAT2 BRWD3 NR1D2 ATP2B1 TNFRSF10C CNTN2 MYPN BIRC2 SAMD12 MLPH EYA1 TENT2 FLI1 CTTN SLC44A3 TIGD1 CRMP1 KRT8 GSC EMC1 PXDNL DNER CIDEC ATP8B2 SLITRK6 AMMECR1 SLC2A4RG AHR ORC6 AK4 FZD6 IFI44 FLRT2 ZNF483 PANX1 RCC2 MMP11 MYEOV ISOC1 LCP1 RBP1 PLN SLC16A6 ZHX1 ANK1 NBPF14 PRSS35 PPP2R2A L1CAM OLFM2 GALNT5 KLHL31 SYPL1 PARP9 CKAP4 ATG16L2 MC1R C2orf66 NT5C3A UBN2 NT5M SHISA5 ETV4 CDKN1C ABR HMCN1 NR2F1 FMN2 PCK1 MYOM1 RCOR2 ACADSB ADRB1 CNEP1R1 RFX7 KCNK13 RPN2 ZNF33B TMEM91 STRIP2 CD2AP WDR86 MKNK2 RUNX1 MDGA1 NECTIN2 HP CHST7 MLYCD SEMA3E SARDH TCHH STEAP1B RASAL2 ZNF560 DOK3 HIF1A SMG1 AXDND1 MGA IL1R2 DBNDD1 GALNT3 ALK UGDH RSAD2 IL15 C1QL3 MMP1 EGFL7 SOCS4 KCNE4 C12orf75 LRCH1 CEP97 LRRC8E PTGDR BDKRB1 ITGA2 CFAP54 TET2 ACO2 ZGLP1 PRKX RIGI REPS2 DOCK10 FOSB WARS1 NT5E ST8SIA4 PLXNB2 H2AC13 SUGCT SLC7A8 URB2 TMEM267 MFAP3L PML GLDC TFPI TMTC4 KYNU APOBEC3G CLEC11A GBGT1 MLXIP NOXRED1 VWA5B1 CHST11 ACTG2 CNN1 SNAI3 IGFBPL1 PPIB GTPBP1 SCN8A ZDHHC11 TUBB2B SCPEP1 SLC16A7 ENTPD4 CXCL5 FCGBP SCN2A PMAIP1 PLAUR TAF13 CPT1A IL18BP PDIA4 EDNRB KLHDC8B ZNF763 C11orf24 S1PR3 ACAD10 HOXA11 SPTA1 CHIA TBC1D16 HAVCR2 NIPAL4 TNN CAMSAP2 PODXL ZNF385A SPRED2 SLC2A13 FBXO41 AADAC BTBD19 STIL BCKDHB TDRD7 OSR1 CYP1B1 EMP1 EPSTI1 ACER2 WNK1 C5orf46 RRM2B CLGN PTRH2 LASP1 MAPK8IP2 APC CBLB QSOX1 RAB11FIP1 MYC ADAM15 IFT80 CFB IFITM2 ADAMTS10 UBE2QL1 COX4I2 MFAP2 HUNK LTB4R ELN SLC16A14 ACSF2 PDZK1IP1 GOLM2 FAS IRF9 TRANK1 RENBP HELZ2 GBP4 C7 PLAAT1 PROB1 EVI2B PCDH19 FJX1 SFRP2 PTGES3 BIRC6 PDGFD IRF2 PTGS2 RNF213 GIMAP2 PSME3 OAS1 PTP4A3 PHACTR3 MAZ RASSF8 KRT34 TCEAL9 GNAL GPSM1 RUMY4 TMEM50B PITPNC1 TLCD2 FER1L6 CCDC102B PTGDR2 IRF1 SLC47A1 HES6 CCDC141 ADGRL3 STT3B KIAA1217 CCDC68 LY96 EMC7 ASCC3 FRMD3 GRN PPP1R1B PRPH2 PRLR FBN2 HEG1 DSE CARD16 PDIA5 CEACAM1 SSR4 PRPF40A KITLG KLHL10 INSC FAM156B NPY1R GATAD2B TVP23C-CDRT4 JAM2 ATP1A2 CCDC88A SH3PXD2A BEND6 CHORDC1 TMEM132A CD302 PTGER3 NACAD USP44 RTL5 TXN ZNF160 NEUROG3 YY2 LIPE CMPK2 MAGIX MAF KCNAB3 CKS2 GPR3 BATF2 NFE2L3 SORL1 RASGRF2 CCDC32 B3GAT3 MAP1S MKLN1 RHPN1 MSC HSD17B14 PDK3 CAPN3 ABL2 AEN S1PR2 MILR1 TPP1 ICA1 ITGA8 GBA1 SEL1L3 ADIPOQ CSF1 CLDN1 SERTAD4 SELENON SEPTIN6 GAS6 SNX10 IFI30 OPLAH SPON1 PTGES3L-AARSD1 TNFSF9 CD47 CFAP43 B3GLCT CNIH3 CYB561D1 TRIM73 ENG PDHA1 MOV10 IFITM1 CLIC3 SYTL4 TMEM229B COPG2 RNF185 SNCG SLC30A7 RHEBL1 CALB2 PACC1 COL11A1 SLC10A7 PSMB8 RXFP1 FFAR4 PTGIR IFI27 ADAM8 CUL4B ZNF37A LGMN CACNG8 RGCC BIRC3 TCF4 PRSS3 P3H3 IRAG1 NCS1 PLCXD3 JAK2 CCDC71L KDSR PPP1R1A FMC1-LUC7L2 RTP4 HLX AKR1C3 HECTD2 RBMS1 LSP1 KCNJ2 PDE4B ADCY3 EBI3 MYOM3 SLFN13 DYRK3 ARK2C SLC6A8 NNMT NOXA1 ITGB3 BACH1 IGFBP4 TGFBI DHFR AMBN TRIM39-RPP21 LIMD2 FAM91A1 ADTRP PRRX1 SHC3 KLK10 FOLR3 NPR3 DKK1 ADPGK MMAB CSRNP3 DYSF DTNA YPEL1 SYNJ2 CXCL8 LAMB3 IGFN1 CCN3 CNPY3 FNDC11 DNAAF3 C14orf180 PRR29 B3GALT2 APOB TNFAIP2 GLA CLIP4 ZNF525 CKMT2 TNFRSF21 CMKLR2 IL20RB DPYSL4 SLFN11 PDE1C FADS1 CCNO CCDC34 DTWD1 LAMA1 IVD GSTO1 HOXC6 SH2D5 PIGG COX7A1 NQO1 IFI6 PPIL4 H2BC12L LOC124900286 ANGPTL8 SLC38A9 MFSD1 ARMH4 BFSP1

Column: supplementary_table_2.xlsx-Sheet1-gene_name
Caption: Supplementary Table 2
Genes (1843): MYOF H2AC11 TUBB3 EYA3 FOSL1 CA9 NDST2 SIGLEC15 TXNDC16 IFT80 ZNF804A SRPX ABCC1 TNFSF10 ZNF385A HADH DNAJC22 GOLIM4 SMOX TENT2 NOTO CHRD DGKH MAP3K8 GXYLT2 ADAMTS10 DMRTA1 PAMR1 KIAA1217 CTHRC1 GLIPR1 PC PIERCE2 LYSMD2 HS3ST3B1 CCDC68 EFS CHST11 PCDHB5 UNC5B SAA1 GLDC HP MBOAT2 FNDC11 CMKLR2 FFAR4 HYCC2 ZNF136 JAM2 TTC39B SMTNL1 TNFSF13B UBA7 RAMP2 CMC4 DOCK4 RO60 LIPE CCL5 SERPINA3 PELO LRRC4 GBA1 SLC4A3 NIBAN3 KCNAB1 SLC37A1 NPDC1 ACTA2 FGF7 CXCL12 KITLG CACNA1C ARAP3 STYK1 MOCOS NNAT MRC2 CDKN2C IL11RA IL33R CHIA AXL EHBP1 GFPT2 SLC45A3 FCN2 APOB HEPACAM LGMN PRR16 H2AC25 SYNJ2 ALK H2BC18 AGRN PDE3B ZNF560 PLIN5 NOMO2 DHFR ZNF763 PRDM15 CD59 ADAM10 DNAJC10 GPR37 XIAP PPT2 CMTM6 UBE2QL1 HYI ANOS1 EBI3 THEM6 H4C8 SEPTIN6 RPN2 MTURN ATP23 SAMD11 SNCG SRGAP1 HELB CCDC85A OXTR SLC35C1 ADCY5 GOLM2 C12orf75 TMEM236 PLAUR L1CAM CCDC154 CFAP43 CSNK1G1 ATP11A HEXB CLEC2B RNF24 APP CCDC102B PDE4DIP MAPK13 SP100 LDHD SH3PXD2A IFI27L2 GOLT1B FBXO39 PPIL4 ACER2 WARS1 PLGLB1 SLC4A7 REV3L AMMECR1 GRAP SPATA18 ADGRG6 SEMA3E SP110 CEACAM19 P4HA2 HEY1 FABP5 TLR2 NRP1 PLAC8L1 HBEGF SGK1 AIM2 KLHL23 CTSL UQCC3 CALR SCLT1 XPNPEP2 EPSTI1 PTPRE KIAA0930 NKX3-1 ISY1-RAB43 SNX24 ANGPTL8 CNEP1R1 ABHD14A-ACY1 DEPP1 SEPTIN1 PCDH19 SLCO2B1 RRAS2 TEX10 IRF1 FLI1 NT5M ADRA2B IFIT2 ZNF432 SPRED2 SSX2IP PRNP PYGL NQO1 TMEM229B KIAA0040 CCDC3 ATRIP PHACTR1 ST18 MOSMO URB2 SIRPA ABCA6 SERTAD1 ETV5 SLCO4A1 FAM219B ELK3 PEG10 PRSS35 RBMS1 IL18BP SMPD3 TRIM59 ZNF385D EPHA4 CD38 CCDC88A TUFT1 ITM2B ISOC1 CDK17 BRWD3 LBH FLVCR1 PTGES3 IFIH1 CIDEC ZSWIM4 DPYSL4 SAMHD1 LAMB3 SARDH HMGA2 SNAI3 SLFN12L CRTAC1 NTNG1 MMP14 ADORA1 SLC13A4 SHC1 IQSEC3 ZNF525 PLEKHG5 DNAAF3 SLC12A7 RAMAC CLGN GSTO1 MYC TMEM51 TBC1D2 MTSS1 SPATS2 PPIB TWIST1 LAMP2 POLR1F NCR3LG1 CHEK2 PDGFRL DOCK6 BACH1 VWA5B1 ZNF567 LY75 SEC14L2 COL5A3 PRRG4 CITED4 FNDC10 ABCC2 KLK10 IRF2 PTGER3 EREG CLINT1 ALDOC CCDC71L ITGA4 MAF FOXL2NB TNFRSF1B NNMT PDZD4 GPSM1 GRHL1 ASCC3 CCDC122 IER5 NTRK3 CRABP2 WASHC4 PLAAT1 GALNT10 ABHD12B C14orf132 LRIG1 PTPRJ SSH2 FASN ADTRP BIRC2 MAZ MAP2 MEIOC PCSK4 CTSA CYP4F22 DEF6 ATP10D GRB10 NCAM2 HCAR1 SLC12A3 LTBP2 IGFBPL1 TXNRD1 NFKBIZ SIPA1 SPP1 CAV2 MT2A PTGFR NAPB HERC5 EGFL7 SRSF10 CNPY3 LY6E EGF SOD3 CRMP1 PHACTR3 PBX2 APC SLCO3A1 RNF145 ZNF160 ABCB9 SFRP2 CXCR4 PYGM NXPE3 EDA2R BOK RNF144B LAYN SLC2A3 TGFBR2 FAXDC2 DAPK1 ALDH5A1 CCND1 PIGG FAS GPR68 GTPBP1 PNRC2 IFI30 OAS1 RILP NRK ITPRIPL2 SCPEP1 TNFAIP6 RPN1 FANCE NMNAT3 HKDC1 KDM3A ATP1A1 TNFRSF10C S1PR2 ABRACL LINS1 NAV3 HLA-B NBL1 EFEMP1 LGALS9 AK5 CXCL16 DYSF PPL SH3RF3 BAZ1A SLC15A3 PTPRH ABCC5 SLC43A3 EIF4E3 SEZ6L2 CD80 AXDND1 TAPBPL PRDM1 SBSN GBGT1 IL4I1 ACAN AGAP9 IL21R CEP41 EMC7 TIMP4 OPLAH DUSP18 TIAM1 RCC2 SYT17 H4C9 LSP1 BMP2K TRIM38 ACVR1 OGFRL1 IL18R1 P2RY11 TMEM171 ITPRIPL1 LRP8 KCTD20 SPRED1 TCHH ZBTB33 MKNK2 CHORDC1 CCDC116 AMH PDGFA PTN CLSTN1 CACHD1 HTRA3 IFI6 GDNF SHC3 HPCAL1 PITPNC1 PPAN-P2RY11 RAI2 MLXIP CCNK TNFRSF10A OSR1 PRAM1 ASAH2B CAPN15 DPYS VPS37D SLC29A1 SYNM TBX6 ADH4 SLC39A14 FIBIN SGCD DHX58 AGPAT2 FER1L6 PLAT MFHAS1 DTX3L ARK2C AHR MMP28 CD2AP ID4 HDAC7 CNOT10 MOXD1 MMP2 SCN8A P3H4 VMP1 FAM229A RCAN1 TRIM22 ELF1 GCHFR DCN GPX3 SNAP25 HERC3 SHISA5 CORO7-PAM16 FOLR3 LIMK1 BCOR ACTG2 ABR RNF185 MASTL AMIGO3 CARD14 KLHL31 CLIP2 RASD1 GPLD1 ADIPOQ ERAP2 NEDD4 RERGL IFIT5 ANO4 PNMA2 POU2F1 RAB27B MFSD2A HSPB7 TRPM3 PDIA3 RNF208 PDIA4 USP18 PALM2AKAP2 PLK2 BTN3A2 HSPA5 BST2 FOSL2 NIPAL4 ZNF711 SLC10A7 HGF SV2A PDZK1IP1 MDP1 HAAO FAP TUBB2A JUNB TMEM87B GBP3 HSPA13 LRRIQ3 FGFR2 C2orf66 SYNE1 P2RX4 RPS10-NUDT3 TNFSF9 MKLN1 PPP1R1B ADAMTS7 TREX2 KLF15 C7 BMPR1B WWC3 DTWD1 SORBS1 SH2D5 PATL2 ARL5B TDRD6 PDGFRB APCDD1L HEMK1 PNPT1 BDNF PIP5K1B ACLY ITGA8 PDE4C PIGW DDR1 RGS2 TBC1D3D ATG16L2 EMP1 TM4SF18 GRK5 HEXD RTL5 SELP DYRK3 BLTP3B PLCXD3 GALNT7 MGA TRAM2 E2F7 PPDPF HSD11B1 TRIM62 DCBLD2 TIMP3 ANXA10 GSC PRLR WDR44 FCHO2 GALNT3 ELN CTSK ENDOD1 BPHL PLEKHF1 TXN APBB1IP EVA1A SMG1 PRKG1 MANF NEUROG3 ZNF347 EMILIN2 BIRC6 FBXO30 EIF5A2 CTSO MAPK8IP2 WNK4 TM7SF2 SLC38A7 WDFY2 RIGI DNAJC12 CTTNBP2NL ITGB3 NR2F1 NWD2 TRNP1 PTPRQ ACACB EXTL2 PLEKHG6 HES6 EIF2AK2 DSE IL15 NPY5R SDC4 SCN1B ADAMTSL1 ADCY1 ZNF267 APOBEC3G BRIP1 NT5E ZNF107 IDH2 RCN1 CSRNP3 CD109 MYDGF HSPBAP1 IFI27 MED12L VAV2 ADRA1A SLC4A4 SEPTIN11 IDUA NPIPA1 LTB4R DOCK10 STIL H3C14 NFATC1 NTNG2 ADAM17 IKBIP MEX3A BTAF1 SAMD9 IRF8 TMEM217 PTGES3L-AARSD1 CLEC11A ZNF778 PLBD2 PSME2 FAM47E MVP HPN ITIH5 KLRC1 DAB2 SAMD12 SNX2 KCNMA1 MX1 FKBP11 ADRB1 PRKCZ ADGRL3 OGDHL THRSP SLC16A11 HIF1A ZBTB41 GTF3A PTGDR SINHCAF HLX RBP1 LTB4R2 STING1 PLCB4 PRSS50 PPM1K IGFN1 ACSL1 GALNT12 TUBA4A MDM2 CPT1A GLA CDC50A UNC93B1 MC1R STAT1 RIMKLA HAVCR2 SLC29A4 PML KLHDC8B PSMB9 AEN PROB1 SALL1 TMEM154 FCGBP ADAM8 KCND2 PGM3 SLC25A23 QRICH2 DNER CHI3L1 APOL3 IPMK ADGRG4 PGM1 TMEM91 MAP4K1 TMEM50B NOL4L RGS9BP AMBN QSOX1 ATP1A2 KIAA0319 GREB1 ZNF415 RCOR2 TMEM132C DUSP2 TRPV1 MFSD8 MCOLN3 LRRC8E AVPR1A ABCC3 EGLN3 TMEM267 CCDC39 MICB TIGD1 IFI44L PPFIBP1 CFAP54 GAS6 XAF1 FAM13C COX7A1 NT5C3A PFKFB1 CDH4 BFSP1 PDGFD LAMP1 LIMD2 DNAJC2 MYO1E GPR146 HTATIP2 PNP ZNF273 RTP4 FBXO27 OPRK1 GPR160 SLFN12 CADPS2 SLFN11 KIDINS220 ATAD3B ARHGAP23 GPRC5A PLEKHA7 CA3 LGALS12 COTL1 CDC6 AK4 ADRA2C NPY1R ACO2 POGLUT2 UGDH DGKG LARGE1 ARMCX3 CXCL11 EYA1 KCTD2 CD47 ADCY3 C7orf25 ABCA9 SPHK1 PRICKLE1 RHOQ PPP2R2A TSSC4 CD44 NOXRED1 BTN2A1 KYNU KLHDC7A ARHGAP26 SLC16A14 SQSTM1 CARD16 BDKRB1 REEP6 SP140L ATP6V1B2 SACS C1QL3 CENPI LAPTM4B GPD1 SPTA1 ISYNA1 TMEM59L MCTP2 CCL2 PGCKA1 BPNT1 NCEH1 ATP2B1 MDK NUCB2 C2 GOLM1 PKD2 KCNAB3 SYTL3 DIAPH1 KCNJ15 PARP15 MYH11 TEAD3 GBP4 DNAH10 ARHGEF19 FAM193B KCNC4 KLKB1 RGCC DCLK1 PRRX1 PTCHD4 S1PR3 CHIC2 H3C15 HLA-F SEMA3A NBPF14 NPR3 PARP14 PRKCH ZDHHC21 HYDIN ZNF37A PTP4A3 RUNX1 HUNK PTPRB PLIN3 SPON1 TNFSF14 LYPD6 MAPK14 GLG1 CTSS FGF11 ATP8B4 PMAIP1 CCL26 MATR3 ERP44 NEK10 ZNF483 LEP FAM167B PRDX1 FABP7 STX3 DRAM1 TNFAIP3 ATF3 GPR87 COL7A1 ZNF529 KRT77 DKK3 GRIN2D LPL SLC30A7 KCNE1 TPP1 PDGFRA MESP1 MFAP2 ZNF664 CLIC2 SELENON RRM2B PLA1A SAMD9L SH2B3 GLB1 FBN2 IGF1R RNPEPL1 RASGRF2 INSC SLC24A2 ZNF814 TXLNB OLFM2 NR1D2 NFAT5 CKS2 C4B ADHFE1 CPNE7 DBNDD1 LHX4 EME2 HS3ST3A1 TSTD1 PSMB8 PKP2 MAGIX CXCL5 LNX1 HOXA11 ACOT4 IFITM2 NAA15 TET3 NOXA1 SUGCT MYEOV RIMS4 SLC2A13 IFI16 TNN ADGRL4 ACAP1 TNFAIP2 SLC12A8 ETS1 SSR4 OASL UPP1 SHROOM4 KCNK13 ZNF26 RIF1 IVD FGF13 ID2 ARHGEF12 P2RX5 HSD17B11 CLCF1 SLC31A2 MYPN ZDBF2 BATF2 ATP6AP2 CDC40 ALDH3B2 RAB11FIP1 TSPAN4 ADPGK TRIM21 EYS TNRC18 CKMT2 ICAM1 MT3 PCSK6 WNT16 SERTAD4 SPRED3 PRPH2 PRSS23 TDRD7 IGFBP6 RRAD SORBS2 DARS2 STX1A INHBB MAOB PMP22 BTBD19 F2RL1 ADISSP ITGBL1 LRRN2 NCOA7 GGT1 OAS2 UBQLNL PNPLA2 CLDN11 NOMO1 GPNMB IRF7 BOD1L1 TIMP1 SGMS1 SLC22A3 DHTKD1 LPAR2 USP51 ADAR MCCC1 MRGPRF NEDD4L TMEM255B GREM1 MFGE8 AREG MYH7B RGS7BP C1GALT1C1 A2M TNFSF15 CUZD1 KCNAB2 ADIRF YY2 CEMIP2 TRIM47 RARRES1 TRIM14 PALS1 MYOM1 ELF4 CNTN2 LDLR SOCS4 MOSPD1 ANPEP SREK1 FIBCD1 HERC6 FJX1 C6orf58 FAM47E-STBD1 QPCT MR1 B3GLCT ATP1B1 PROC LASP1 CCDC32 ABCG2 RUMY4 TNFRSF10B MICA KLB GNPTAB SOD2 HEG1 ITGB8 LIF SYPL1 PPM1D CEBPA LBP LIMA1 IL33 ACVR1C PXN H2AC13 SLC35E4 IFITM1 SLC18B1 CSPG5 MFSD1 FBXL19 DTX1 KCNQ3 ALCAM CLIP4 TAP1 UBE2L6 TTYH1 CCNL2 THSD1 EPG5 GALNT5 CYB561D1 CXCL6 PDE1B NF1 SEPTIN5 LRCH2 CXCL8 C3AR1 TIGAR DOK3 CLSTN3 ACOT1 LRP4 CLMN AMACR NAPRT CAMK2N2 NCS1 ICAM3 ITGA3 ARHGAP30 TP53I11 TRIM2 FOSB LRRC69 RENBP PRR15 FXYD5 XBP1 PLXNB2 GNG11 FMC1-LUC7L2 GAS7 MUC20 ZHX1 PSME3 RELT KRT16 SLC38A2 LRRC31 RARG MYH15 PCNX2 FZD6 LAMA1 CDKN1C ARFGEF3 CHST7 FOXN4 PARP10 PLN CCDC190 NATD1 OSMR PTCH2 ECHDC1 DNAI3 KRT8 ARMCX2 MC5R LTBP1 YBX2 DKK1 TF STEAP4 PDK1 SH2D3C ACSF2 REC8 SDF2L1 TSPAN5 FBXO2 TRABD2B ITGA10 PDHA1 TPM3 TRANK1 TRIM73 IGFBP4 IER3 KLHDC7B NAV2 JAM3 HMCN1 TLE4 WDR86 DNAJB11 IGLON5 ST3GAL5 ZNF831 ALKBH8 OLFML2B SHMT1 DDX60 MTUS1 OMG ELP2 TAF13 BAG2 IL1R2 BEND6 ABI3BP ST8SIA4 ELK4 TSHR CFAP74 RHEBL1 CLDN15 PTGS2 SAXO2 RSPH4A LPAR1 PRKX NABP1 CBLB C3orf52 PCGF5 SPTLC2 UTP18 IGF2BP3 PRXL2A ADGRL2 ZC3HAV1 LIMS2 NHLH1 JAK3 GNPDA1 DIO2 CCL20 CEP162 GBP1 RCN3 LCP1 YPEL1 CXCL2 DGAT1 DAW1 DDA1 CYP3A5 C1RL PLS3 AKR1B10 ABL2 LPA PTPRR GATAD2B NOL3 TRIM5 LY96 SLAIN1 IL3RA ITPR3 PAPPA2 ANGPTL1 LAMP3 CCNO GDPD3 PTPRN2 PARP9 ENG SLFN13 HAS3 KLHL10 TECR POGLUT1 NEFL KRT79 MX2 EMILIN1 SLC2A4RG STRIP2 DCAF7 FCN1 FRMD3 SULF2 B3GALT2 GATA2 H2BC12 ZNF420 PARP12 HMGA1 PXDNL ZNF589 VKORC1L1 ETV7 PRELP CACNG8 PLAU KRT34 MDGA1 TMEM256 AKR1C3 VEGFC SLC35F2 CHST15 NOMO3 DISC1 IL20RB LEMD2 DDX60L FHIP2A NMNAT2 SLC35A3 ARID4B INSYN2B CCDC69 HOXC6 MSC CXCL10 PCYT2 LETM1 C11orf96 NMUR1 CDH22 EPB41L4B ARHGAP24 STK39 ZNF106 MAP1S REPS2 CALB2 LXN MMAB VCAN IGF2BP1 PRPF40A IFI44 PRR29 HSPH1 DTX4 DNHD1 EVI2B MOGAT1 CDC7 LYST UCHL1 PRG4 CCDC141 SPATA45 TRPC6 MYOM3 IRAG1 TRPC1 FBXO41 SORL1 RERG NCALD LAP3 HSD17B14 CKAP4 APBA1 MMP1 ZNFX1 CD82 FADS1 YJEFN3 ZGLP1 CAMSAP2 MILR1 LPCAT1 IFI35 TM4SF1 BNIP3 DLG3 S100B ISG15 H3C4 SLITRK6 TAP2 EVI2A GFAP NUDCD1 ULBP2 FGF14 EDNRB ACOT2 GPX4 ITGA5 COL11A1 PIK3R1 ACP3 BRI3BP MAFB HRH1 GIMAP2 C11orf24 H2BC12L HSD17B8 PDK3 PPAN PLXNC1 PON2 FGL1 C2orf92 PPP1R14A TMEM41B PANX2 SLC44A1 GKAP1 SCD BIRC3 KREMEN1 CYP1B1 LAMC2 KIAA1755 SMURF2 CD302 RXFP1 SLC16A7 VWCE HSP90B1 MTARC2 RNF152 PRSS3 ZNF146 JMJD1C LUC7L2 PTX3 P3H3 FUT4 GPRASP2 RPLP0 SLC7A11 CARD6 SLIT2 FAM156B TPBG ADAM15 TRIM32 AKR1B1 FLNC FUCA2 ZNF121 STUM DRC2 ARHGAP27 JAK2 DUSP5 GDF15 CAV3 MSANTD3 UBN2 KDSR TES GPC3 TGFBI EIF1B OSBPL10 PHEX APOL1 OAS3 GPT CLDN1 NKTR CDH24 SCN7A SH3TC2 DNMBP EVPLL GLUL EML6 DHFR2 PLPPR1 ZNF707 LMOD1 ACVRL1 MOV10L1 FAM167A CH25H MRAS IL7R COX4I2 TUBB2B SCN2A CEBPD TASOR2 NPAS4 ZFTA BAX TMEM35B IRF9 GALNT6 PAPPA ADSS1 ZFC3H1 SMCHD1 HYOU1 TCF4 IFNE SERPINE2 DMKN IL1RAP GLI2 CNFN ETV4 MCFD2 SRPX2 STEAP1B KSR1 TVP23C-CDRT4 MLYCD DPP4 SELENOI TM4SF19 ULBP1 PODXL TLCD2 TMTC4 IL13RA2 GGT5 LEPROTL1 ESM1 MLKL TMEM132A FAM43B C1S ETNK1 KCNE4 ZEB1 ST6GALNAC4 RHPN1 ZNF33B PTGIR ITGA2 TBC1D3E SHFL DPY19L1 TREH SIPA1L2 TTBK2 SLC16A6 BLZF1 RAB35 NDRG3 BTBD6 B3GAT3 NEFM BACE2 ATP13A3 KIF1A CYP21A2 BCL3 ARAP2 SNAPC1 FGF2 IL6 NACAD ZDHHC11 IFIT1 RNMT CENPO ALDH1L2 STAT2 S100A3 CERKL ZDHHC14 AMY2B EFNB2 FRAS1 GMPR COPG2 ALDH1A3 SLC6A9 PLXNA4 HOMER1 KCNIP2 SOX9 HECTD2 STT3B GPR3 STRA6 FAM20A ARLN ENTPD4 CEACAM1 SULF1 EVC2 GPR179 PLAAT4 KCNJ2 FAIM2 SEL1L3 RAB26 SLC38A9 SLC38A1 ORC6 FLRT2 SULT1C2 PLXDC2 BCKDHB SLC44A3 IFITM3 PLPP2 PNCK SGIP1 ACADSB DMTN ACY1 KCNG1 ERFE AFP GEM PHKA2 TSPAN32 PANX1 TMEM120A TUSC3 NFE2L3 TBC1D16 TMOD3 SYT1 OSBPL3 CTTN DCBLD1 PECR PACC1 TNFRSF21 FNIP1 CTSB STAR KLF7 AADAC SH2D3A BRCA2 PTRH2 CAT ABCD2 RASAL2 PCK1 CUL4B SSC5D ADAM28 HELZ2 DENND2A DZIP1 MLPH CEMIP PODN PDE1C GRIP2 CNN1 LRCH1 GNAL ZNF627 ARHGAP18 KMT2A RSAD2 C1orf115 DTNA SEL1L2 DNAJC6 CLIC3 SLC5A3 MEGF11 FBP1 TRAM1 PROCR CKMT1A QSOX2 CD163L1 FOXO3 MECR SLC9B2 IFIT3 ACAD10 PARM1 RNF213 TRIM39-RPP21 CFH PITPNM2 MFAP3L ETV1 ACTR3B LRRC32 LUM CD52 LOXL4 SRGN LURAP1L LHCGR SNX10 SYTL4 SYBU SLC13A3 BCL10 ITGB5 ST8SIA5 IL15RA TKTL1 GYG2 INPP5J LPCAT2 CALHM5 PABIR3 ORMDL3 ABCC9 DPYSL3 FAM180A PDIA5 P2RY12 CEP97 ZNF227 RIT1 CFB ARMH4 CLIC6 C14orf180 NECTIN2 PTPRN CAPN3 FXYD1 TACC1 ALDH1L1 TNFRSF14 CANT1 POPDC2 DDTL PLK3 SLC47A1 EPHA2 ANK1 SLC22A4 PATL1 RANBP3L C5orf46 STK17A ITPRIP ESRP2 PEX11G DDOST CA11 TENT5A CNIH3 GRN LRG1 PLSCR1 FAM111A ALOX15B HACD3 MRPL53 SLC6A15 PLIN4 HLA-E TMOD2 HPGD HROB RET NANOS1 FGD3 ATP8B2 NMI CSGALNACT1 CYP1A1 PDE4B MMP11 PLEKHB2 FBLN1 WNK1 PNO1 CIAO2A CORIN CCDC34 CRACR2A ARRDC4 MMP3 DGAT2 THBS1 RFX7 FAM91A1 TET2 TFPI2 TGIF1 ELOVL2 COXFA4L2 MTTP IKBKE H3C10 TLR3 GPATCH11 RAB40C PCBD1 MAN1C1 TCEAL9 CDH12 ICA1 CMPK2 CHN1 EMC1 GPRIN1 MEX3B KLHL4 MYCBP TXNDC5 ZNF843 PAX8 ZNF736 MMP8 FUT8 SLC7A8 MEDAG SLC6A8 PCSK9 CSF1 SEC24D TMEM169 TFPI FMN2 PTGDR2 HSBP1 TXNIP MOV10 USP44 FPR3 PPP1R1A RASSF8 BRI3

Column: EC-20-0584.nxml--Gene
Caption: 20 up- and down-regulated mRNAs between the RP11-silenced and control groups are presented in **Table 3**  Top 20 up-regulated and down-regulated mRNAs between RP11 silence and control groupsNameFABP7ACANXXbac-BPG300A18.13AC005355.2ULK4P1FAM53B-AS1FLJ35934LEPPTGES3L-AARSD1ACTG2CXCR4YPEL1LRRC31ANGPTL8UBE2QL1ADSSL1ALDOCRPL32P29PRSS50LRRIQ3
Genes (5): FASN SLC2A4 FABP4 CEBPA LPL

Column: EC-20-0584.nxml--Top_20_up-regulated_mRNAs
Genes (19): IFI44L IFI27 ISG15 MX2 MX1 LGALS9 CXCL10 IFITM1 BST2 CXCL11 CCL5 CMPK2 HERC6 IFIT2 RAB27B IFIT3 GBP4 RSAD2 CH25H

Column: EC-20-0584.nxml--Unnamed_2
Genes (16): OMG C3AR1 SAA1 TFPI2 IFI44L TNFSF15 IFITM1 RSAD2 HERC6 MX1 IFI27 BST2 CH25H CMPK2 CXCL10 CXCL11

Column: EC-20-0584.nxml--Unnamed_4
Genes (16): HEPACAM COL11A1 IGFBPL1 CHIA PNCK TRIM59 ADRA2B PTGES3L-AARSD1 KLHL31 PBX2 ACTG2 LEP ACAN GFAP CA3 PDK3

Column: EC-20-0584.nxml--Unnamed_6
Genes (15): PRSS50 CXCR4 ACAN ANGPTL8 LEP ALDOC LRRC31 FABP7 ACTG2 UBE2QL1 LRRIQ3 PTGES3L-AARSD1 YPEL1 PBX2 ADSS1
